Paper: PMC10682634
Gene lists read by software from the paper's tables and supplementary files (Rummagene). Names were converted to human gene symbols, whatever the organism studied; row order is not kept.

Column: main.nxml--Genes
Caption: mRNAs was performed using the 2−ΔΔCq method. The corresponding primer sequences are listed in **Table 1**  Sequences of RNA primers used in the real-time PCR assayGAPDHU6miR-138-5pSirt1TNF-αIL-1IL-6ICAM-1NQO1GCLMGCLC
Genes (7): NQO1, IL6, IL1B, GCLC, ICAM1, GCLM, GAPDH
